Paper: PMC13584402
Gene lists read by software from the paper's tables and supplementary files (Rummagene). Names were converted to human gene symbols, whatever the organism studied; row order is not kept.

Column: 13018_2026_7138_MOESM1_ESM.xlsx-Supplementary_Table_1-Supplementary_Table_1_miR-499a-5p_candidate_target_genes_predicted_by_intersection_of_three_authoritative_databases
Genes (10): ARGLU1 KLHL42 LIN28B NRARP PRKAR1A RAB5C SLC30A4 SOX5 SYBU UBE2V2
